Paper: PMC8886772
Gene lists read by software from the paper's tables and supplementary files (Rummagene). Names were converted to human gene symbols, whatever the organism studied; row order is not kept.

Column: DM2022-9644466.nxml--Gene
Caption: (Figure S1I) were distinctly decreased in LUAD specimens. The detailed information was shown in **Table 1**  The expressing pattern of CDH members in LUAD specimens and nontumor specimens based on TCGA datasetsCDH1CDH2CDH3CDH4CDH5CDH6CDH7CDH8CDH9CDH10CDH11CDH12CDH13CDH15CDH16CDH17CDH18CDH19CDH20CDH22CDH23CDH24CDH26
Genes (23): CDH15, CDH16, CDH20, CDH1, CDH18, CDH8, CDH6, CDH22, CDH19, CDH11, CDH3, CDH13, CDH17, CDH4, CDH24, CDH2, CDH5, CDH26, CDH7, CDH9, CDH10, CDH12, CDH23
